Paper: PMC3006638
Gene lists read by software from the paper's tables and supplementary files (Rummagene). Names were converted to human gene symbols, whatever the organism studied; row order is not kept.

Column: 12640_2009_9126_MOESM2_ESM.xls-Sheet1-Unnamed_2
Caption: Supplementary material 2 (XLS 79 kb)
Genes (21): SH3BP2, ANXA4, CD74, NDUFS2, KPNA6, HLA-DRB1, CTNNBL1, C8orf58, PCDHB11, TRIM26, TUBGCP3, MDM4, TMEM94, ALDH3A2, PSEN1, PAPSS1, EIF4E2, CHD7, CD9, FCHSD1, AMN

Column: 12640_2009_9126_MOESM5_ESM.xls-Sheet1-Unnamed_2
Caption: Supplementary material 5 (XLS 42 kb)
Genes (110): C1GALT1C1, TIPRL, MCM2, ANAPC5, TTLL12, GLYCTK, RNMT, MED13, EZR, KIZ, MTHFD1, METTL22, TNS3, ZNF335, ZNF264, ARHGAP30, GALNT10, CLN6, EWSR1, GNAT1, SPRED2, CNDP2, HNRNPU, TPP1, NBR1, CLINT1, SLC26A6, ROBO1, RRM1, CD82, ITGB1BP1, GSDME, ZNF177, HOMER3, C11orf24, CD37, XRCC6, RNF135, BCCIP, ACACB, CLASRP, RDH11, APH1A, TNPO3, PEX2, RCAN1, GLTPD2, PER3, FUS, DIDO1, KLHDC10, WDR89, STAT6, ZNF276, H4C7, WDR37, DOCK2, BRD7, SIGLEC7, USP12, HS6ST1, MATN4, DUSP28, DDX42, HADHA, TASOR2, LAIR1, LRRC43, PHF5A, B4GALNT3, JSRP1, CALCOCO2, RAP1GDS1, TOR4A, ZNF710, ACVR1C, SLC2A4RG, MRPS12, MAP7D3, SLC35A2, KRT16, KCNIP3, SCAMP2, DOCK6, DHX8, EHD4, TMEM106A, FBXO2, ATP6AP2, NDUFV3, ZNF506, ADIRF, ERBB2, FAM184B, TFB2M, ST7L, LAT2, FCRL5, SCNN1D, CEP152, MROH6, TACC1, FTO, HPGD, PHAX, BLM, PDCD1, RGS10, PLEKHA8, ZNF618

Column: 12640_2009_9126_MOESM4_ESM.xls-Sheet1-Unnamed_2
Caption: Supplementary material 4 (XLS 136 kb)
Genes (529): SECISBP2, LRSAM1, USP40, C1orf162, ANAPC5, CLTA, RPL35A, GAL, EIF2B1, DCDC2, TGFBI, ABCC3, LARP4B, GARNL3, VAPB, SGCB, IFNA21, HOXD9, PAX8, USP31, MASP1, MAGIX, ARF3, PEX2, ZNF280D, BLTP3B, GOLT1B, LMTK3, DNALI1, MAP1A, FNDC7, CYB561A3, MTDH, PNMA8A, MTMR14, LPAR1, ANOS1, FDX1, ADH1B, MICAL3, POLR1B, CFL1, ARAF, SEMA6A, CAND1, SUGCT, ZNF275, TNFSF13, GALR3, DCAF8, APP, ACSS1, CDCA7L, COG2, SLC22A11, COQ8B, SKIC8, SLC27A1, PHF20, GATD1, GATAD2B, ZSCAN30, KHSRP, BTRC, MCOLN3, EIF2B4, TMEM151B, TDRD12, ZNF793, PLEKHB1, WDR38, GAR1, MAFG, FBN1, UBIAD1, NDUFV3, SCAF4, BRI3BP, ALDH1B1, MAP3K20, METTL16, UBAP2, DTX4, ISLR, LZTS2, XDH, METTL5, ARHGAP22, LAS1L, LRR1, PACS2, PGLYRP3, RPL31, SF3B3, COX10, MSL1, PARS2, TSR2, SNF8, FH, WFDC1, SLC35D2, PLXNB2, HEMK1, CDC20B, PPP6R1, HCLS1, TIMM8B, ARK2N, PTK2B, RGCC, TSPAN18, PABPN1, PFKM, ATP5F1B, KCNJ6, LAYN, PLXND1, PRSS3, SND1, XTBD1, PDE4DIP, NAA15, GALNT6, SDC4, TAS2R41, ZNF609, HEBP1, DNPEP, TCTN2, DLGAP4, TCAF1, GRK6, TRAF3IP2, SOBP, KARS1, GABRA1, FOXRED2, DDX25, PSMD1, MZT2B, PPM1H, FASN, SNRPB, CD58, AKT2, GET4, ACSBG1, ZBTB46, CD2BP2, RASL11A, APLP2, GRIK5, VPS45, TSPAN2, ZNF182, NLRP14, SHROOM1, CUEDC1, AKT3, SELENOT, SET, NFKBIB, OTOS, FARSB, CXCR5, SMARCC2, RALY, INTS9, PRMT6, CASK, EGR4, MAP6D1, UTP25, FOXP3, NFRKB, CENPB, INO80, RUFY1, RPN2, KLK13, TAC4, IFT80, HTR6, SLAIN2, P3H2, EXD2, SLC6A2, MSL3, LRRC17, PSMC4, PARP2, HRK, CRHR1, MPEG1, SMUG1, STON2, NR0B1, TNR, ITGB3, FN1, NSD2, SAP18, PGCKA1, GSTT1, MAP6, CDC42, GPKOW, KCNH8, SATB2, DCTN2, YWHAB, CAP1, RAX2, PCIF1, TMEFF2, ZNF786, HMCES, SERPINF2, MTHFD1, ADH4, FCER2, TP53I11, DXO, RDH13, SRRT, UNKL, PLPBP, MCCC2, OCRL, ABCF1, GYPB, SLC4A1AP, CYP2C9, FOXRED1, POU3F1, SPACA7, PPP2R1A, PRMT2, MOGS, PPM1G, PPFIBP2, ZNF350, FRZB, RHOXF1, RMDN2, WDR27, FAM181B, CCDC61, CLN8, RBMS1, ANAPC2, DCP1B, SOX10, ICA1L, FYRD1, ENTREP3, LONRF2, FDFT1, FAF1, TM4SF5, OGFOD1, POGK, IDH3B, PPP1R11, ACD, GTF3C2, NLK, TXNL4A, CEACAM5, SDF4, DNAL1, TEX36, CSAD, KAT7, RNF7, ABL2, RAPGEF1, CRB3, SAMM50, MAX, DET1, COLEC12, CBLN3, PRUNE1, TCF15, HMGCL, ZNF331, PIGX, PDCL, GRHPR, RIC8A, HDAC10, XRCC1, ADD1, SLC48A1, ECHS1, TERF2, TMED6, DCHS1, IL1RAPL2, GEM, SH3PXD2B, EMC10, ALAD, ESS2, CA12, LPXN, WDR4, EIF4A3, PSG6, MAP4K1, ZNF233, GTF2F1, XPNPEP3, RAB7A, DNAJA3, RABGAP1, POLR3B, ERCC2, EEF2K, C5, CEP68, TRIB3, USP32, ABHD12, VPS11, RASEF, DHPS, SHISAL2A, TIMM10B, CRACD, SYNE1, SSPN, NUCB1, MTHFSD, HYI, CYP3A4, CAPN14, PSMB2, COPA, GUCA1C, PREP, GPC1, LLGL1, ASB2, AP2M1, HDAC3, AKTIP, CHRM3, SCML4, NKIRAS2, GABRR2, CACNA2D1, STN1, HLA-DMA, JMJD1C, SPG7, ALDH3A2, CALD1, BTBD9, HLA-DOA, AGBL4, NELFE, HR, CDC37, KLKB1, PRSS55, MICAL2, CAMSAP1, CYSLTR2, GET1, EGFL7, KRTAP4-3, RNF220, PHLPP2, TRIM11, SETD5, SERPINA10, RCC1L, MCF2L, NADSYN1, SH3KBP1, CEP350, FNDC1, UBE2L3, PRPF19, PDK1, CLMN, ARHGDIA, APOL4, ARLN, NSD3, KCNK1, TP53, KCNK5, VIRMA, CRTC2, CMPK1, TINF2, RANGAP1, MRM2, RUVBL2, CD209, GALT, TDP1, ASPSCR1, DDX24, ESRRA, ARRDC1, DRC9, AFTPH, NOP2, TMTC2, ZNF214, TTC7A, ORAI2, AIFM1, LSM14A, EIF4A1, OR6A2, PDE7B, SEC14L4, DPY19L4, EVPL, KIAA1328, RNH1, LAMC3, SOX13, YIPF6, CIMAP1C, PTPN7, ATP8B1, MCM3, RTCB, ALDH9A1, CIART, PRPF40A, HADHB, EML2, DAOA, PDLIM7, GET3, CSNK2A2, ACRV1, ULK4, ZNF576, ZNF687, LMAN1L, ALKBH7, CSPP1, COL4A2, PADI4, RBM42, FKBP4, GPR173, ALG8, SNU13, ANKRD16, ELP3, USP39, ARHGAP31, EIF3B, CLOCK, VPS35, CES2, XPO5, TRIO, CTNS, TAF1B, ACADL, EML3, GIT2, SUGP1, UQCRC1, RACK1, TRAPPC13, PAGR1, CFAP47, PDE6B, SLC38A10, GPS1, LRRC41, TBXA2R, ENTPD1, ANXA2, FAM209B, EFNA3, CTSH, SHC2, GDPD1, BOP1, PGAM1, BAG6, CSTPP1, PKD2L2, HAUS2, PEF1, PFN4, ADORA1, HSD17B4, MCM4, RNF113A, RPL3L, DIP2A, CIDEB, NOVA1, POU6F1, RMDN3, DNAJB9, PPFIA1, ZNF777, NAT10, RPH3AL, MYO1E, HLA-DMB, SMC1B, RHEB, PSMD2, YRDC, MYT1, STK36, TSHZ2, TCTN1, DDX54, F10, CLDN20, ST6GALNAC1, WNK2

Column: 12640_2009_9126_MOESM3_ESM.xls-Sheet1-Unnamed_1
Caption: Supplementary material 3 (XLS 21 kb)
Genes (18): ARNT, SNCA, ATAD5, DNAL1, GAMT, SDR42E1, CEP89, GNAS, SH2D3C, PRSS53, NCOA7, SCAMP1, ARTN, BSDC1, RECQL4, PRDX2, EME2, SMU1

Column: 12640_2009_9126_MOESM1_ESM.xls-Sheet1-Unnamed_1
Caption: Supplementary material 1 (XLS 25 kb)
Genes (22): TRIM26, ANXA2, FCHSD1, MDM4, PCDHB11, HLA-DRB1, ALDH3A2, AMN, TMEM94, CD74, EIF4E2, NDUFS2, PAPSS1, ANXA4, PSEN1, CTNNBL1, KPNA6, TUBGCP3, SH3BP2, CHD7, CD9, C8orf58
